Paper: PMC8756707
Gene lists read by software from the paper's tables and supplementary files (Rummagene). Names were converted to human gene symbols, whatever the organism studied; row order is not kept.

Column: 13287_2021_Article_2682.nxml--Gene
Caption: 30 s. Each sample was assayed in triplicate. Primer sequences are listed in Table **1**  Primer sequence of genes used in qRT-PCR analysesOCT4SOX2KLF4C-MYCCK7CK8CK19E-CDAALPRUNX2BSPCOL-IIACANSOX9PPARγADIPLPLGAPDH
Genes (13): KLF4 SOX2 GAPDH LPL POU5F1 RUNX2 SSX2IP IBSP KRT7 KRT19 SOX9 ACAN KRT8
